Paper: PMC10614948
Gene lists read by software from the paper's tables and supplementary files (Rummagene). Names were converted to human gene symbols, whatever the organism studied; row order is not kept.

Column: media-6.xlsx-Statistically_significant-gene; media-6.xlsx-Sheet1-gene
Caption: 11 other proteins also significantly lower in levels among >5000 proteins quantified (Figure 5f; **Table S5**)
Genes (1623): CELSR3, ACADSB, GLDC, ULK3, NGRN, DUSP3, ELAC2, GAK, MAGEF1, CBL, TRIP12, PSMA4, CEP78, KCTD5, ME1, ANKRD26, MTHFD2, RIOK3, PEX3, ICMT, LIMD1, QKI, ABHD10, ZC3H13, ANKRD12, ECE2, ZC3H7B, NAA15, DICER1, METAP2, GABARAPL2, DTX3L, TAOK2, ACOX3, CFAP20, BCL7B, MTCH1, TUBB4A, PPP1R12C, ARIH2, MRPL44, SALL1, SLC25A46, PRRC2A, ZC3H3, RHOG, SFXN2, LRP2, PPT1, AGPAT3, SLC48A1, FGD4, H3-3B, YRDC, CTPS1, EXOSC2, LSS, NDUFB11, SGF29, WDR44, SLC67A1, TUBA1B, MAP7, SF3A3, AARS1, TTF2, LRIG1, RPL30, LIMS2, CCT4, IQGAP1, MCM2, ERN1, TRAPPC1, NOC2L, PLCB3, PLPP3, MAP4, GRB2, TRNAU1AP, WDHD1, KIF20A, WDR7, EGLN1, BAG2, FBXL15, PRPF6, ARG2, UBQLN4, SYT7, ESRP2, PIH1D1, EYA3, ZFP36L2, NELFA, HSPA9, CIAO3, DHX33, WNT5B, RAD51C, GULP1, GK5, G3BP1, FLVCR2, CDC42, MECP2, MRPL40, MT-CO1, DDX3X, SLX9, STAT3, RPS19, ZNG1A, PHB2, PICK1, PCBP2, SRSF9, RRP7A, POLR1A, BIN1, PCCB, AKT1, NCOA7, HAUS6, MYO16, MYO1B, SART3, SACK1B, AKT2, RLIG1, DDX46, JMJD1C, ADO, NMRAL1, SIRT3, TADA3, RACGAP1, RPS17, MED13L, AASS, TSGA10, DDX56, APAF1, ACSL1, ANAPC10, UBE2B, CDK5RAP1, KCNN3, ARHGAP26, MBD1, HSD17B7, TRAP1, ATP5F1D, PHKG2, TRMT6, BZW2, GOLPH3, KIF1B, NEDD1, NLRX1, LYZ, POLR3E, HELLS, FSTL1, NUP62, ATXN1, ECD, PEX6, CCPG1, TMEM65, ECH1, HSPA13, SMNDC1, COX4I1, CIZ1, IVD, RBIS, SPEF2, PKN1, PTGES2, RPS18, RBBP4, UBE2H, PFN1, TUBGCP4, NAA16, BAG3, POLR3G, APOD, RPL4, PRPF40B, RIOX2, TOMM34, DHX36, VEGFA, CAPN7, MSMO1, RACK1, GPALPP1, CPD, DHX57, RPL36A, RCC2, PCK2, NDUFAF7, PGM2, TTC27, TOPBP1, ZNG1B, CDK2, RRN3, CDKN1A, EIF3C, SEL1L3, C6orf132, CERT1, GAGE5, COQ8B, L1TD1, MYG1, FAAH2, MAP7D1, EHBP1, APPL2, CROCC2, PTER, LRRC47, EDC4, APOB, TKT, NXT1, OGDHL, PABPC1L2A, SREBF1, TMEM160, TTI2, ZBTB11, MICALL1, BCKDK, MOCOS, STAU1, MAN2B1, PODXL2, RPS14, SLC3A2, CLN6, PHLDB2, SERPINI1, POLL, RWDD1, FDX1, PDXDC1, ACADS, CFAP61, ZNF510, GDI2, HMGCR, RAB3D, ALKBH7, SMCR8, GET4, CDKAL1, TRAPPC13, LARP4, SURF1, PCBP1, NRP1, ANP32A, PABPC4, BSDC1, GRPEL1, IMPDH1, SNRPD3, ITGA5, TPTE, CPNE3, TK1, ARAF, PLS1, MTIF3, HERC1, MOB3A, YES1, EDEM3, MYO5A, PATJ, SSBP4, BDP1, CDC20, RPL26, MON2, RPUSD1, MAGEA10, SYNJ2BP-COX16, CENPE, COQ9, C12orf43, TNPO3, PGRMC2, SEC24B, CCDC117, RPL37A, MANEA, EPS8L2, PCNX3, TSPAN31, UCK1, GOLGA1, GNL2, EDF1, PPA2, BZW1, WDR74, NUSAP1, TIMCC, LRRC27, NARS2, TMOD2, LRRFIP2, TM7SF2, CDV3, GTF2H2C, EEF1D, NKX3-1, PDZD11, FANCI, CBX4, TXNL1, CAPRIN1, ZDHHC20, SHCBP1, IFT25, IARS2, WDR37, BTBD2, NAV2, ELL2, SPRYD4, GDF15, CHAF1A, AP2A1, NT5C, PDLIM5, MT-ND6, CHAC2, NAP1L4, SARAF, ARHGAP6, FXR1, LIMD2, JUNB, GBA1, AK3, EIF3F, PPFIBP2, ENAH, RNF39, AURKB, LSM12, GNAI3, ALKBH4, ZNF773, PGD, YTHDF3, SH3PXD2B, PIK3R1, FTH1, DHCR7, DDX51, FLNA, NOSIP, RPL9, ZNF235, TMEM106B, IGBP1, C1GALT1, HMOX1, MAOA, ARHGAP44, H1-10, FAHD2A, SH3BP1, SRPK1, NVL, MRPS5, MEAK7, DDX24, DLGAP5, COL5A3, RPS3, RNF185, HMCES, GRK2, PIK3IP1, APOE, DPM1, AAMP, TGS1, ANKZF1, TUT1, TPRG1L, BICD2, CROCC, BAZ1A, GOLM2, BRD1, TMEM120A, ENPP5, LDLR, TJP3, CCDC138, MRRF, PRODH, HSPA1L, GYG1, TMED10, KIF2A, NKX2-6, SYTL1, PDE3A, JPH3, KIF11, RSPRY1, NFKB1, SNW1, CMTR2, DIS3L2, CHEK1, TOP2A, WDR26, SLC1A5, G2E3, TMEM126A, HERC3, DBN1, MBD3, ZNF628, BYSL, LRRFIP1, SECISBP2, TNFRSF10A, ADSS2, H3C15, SERF2, TTC21B, BCL2L2, NAA10, CEP131, FBXO28, SELENOV, POLR3B, ACTBL2, RARS1, ITM2B, RRAS2, FAM111A, PCM1, MAPK1, KCNK1, CYBC1, UBE2C, DLD, SPTBN4, ABCD3, EHD3, IGFBP2, RPS8, CDC37, MPZL1, DGLUCY, ZFC3H1, AFF1, ZFYVE16, GGN, RBPMS, NPAT, DCP1A, MAGEB1, MRPL55, NEK6, CPSF1, KRT80, MRPS14, GMPR2, YBX1, PHF21A, ANK1, NUF2, DNAJC30, RFC4, SLC16A1, EIF4B, SDC4, TMPRSS2, IQGAP2, CSDE1, HACL1, DNAAF4, CCT8, AP1B1, NEK7, ENPP4, MYO7B, GTPBP8, PEF1, XPO6, ZBTB8A, RPAP3, PFN2, DAP, SULT2B1, NAF1, YTHDF1, MTM1, STRADA, PBK, CLSTN1, NIPSNAP2, UBE2E1, SREK1, RRM2, ARHGAP32, BRCC3, MMUT, DDX3Y, ITPK1, ANKRD35, SCP2, RIC1, STRAP, SLC9C1, CPNE2, ZNHIT6, PHAX, PRKAR1B, SUGP1, FAM111B, NDUFAF5, FAM185A, CLDN3, UBA5, TXNDC9, VAT1, PHYH, GDPGP1, METTL8, RPS13, LHX3, SETD3, MCM7, IDH3A, RASSF3, NIBAN1, LBR, ACOT1, CFDP1, FBRS, MAPKAPK2, ZYX, BICRA, LRPPRC, KIF5A, CNOT12, FUCA2, TUT7, KIF5C, CNGB1, PAK4, ALDH4A1, UCK2, AP3M1, BBS7, PLOD1, ST13, WWC1, MSL3, EIF3B, PREX2, JUND, EP300, SH3GL1, ATXN7L1, ATF3, CWC15, SDR9C7, ATP5PO, GGTLC1, HNRNPUL1, CNOT3, PNPLA7, PRIM1, LYN, SUMO2, CDH23, PSMA7, RPS4Y1, FRYL, LARP4B, EIF3H, SLC25A25, EPHA1, UBE2L3, NMD3, TOR1B, TRMT13, SMPD1, PARVB, PARG, BCAP29, IMPDH2, SLC25A32, NUP188, CCDC186, ZPR1, SCAPER, PDCL3, LRRC41, ABCF1, OSBPL5, CRTAP, MORF4L1, RTKN, ANAPC7, LDHA, KBTBD7, UHRF1, KIF20B, TMEM11, PRKCA, HSPA8, FKBP5, TACC3, GLRX, USP54, BTF3, TAOK3, SPEN, MRPL53, C4A, CDC27, HAGH, OSBPL9, MEA1, FBXO9, PTGR3, PTPN7, RDH13, RB1, RAB11FIP5, GALNT3, ASB6, PRRC2B, NFKB2, EXOG, RAB3A, NOL6, PDE4DIP, UPF1, ZC3HAV1, TYMS, PALM2AKAP2, AP2A2, METTL1, WDR91, MMAA, QTRT2, THEM4, GCDH, SDHA, KIF2B, TBC1D10B, CUX1, CRY2, SELENOH, SMC2, PIWIL2, NDC80, FDFT1, KIAA0753, TTC4, ZC3H15, STX7, MAST1, PRKAA2, ABHD11, RIOK2, PABPC3, GRIP2, ZFTRAF1, PRKAA1, MALSU1, SHMT2, ISCU, CUL9, CENPN, FAT1, HOMER2, DCTN4, GAGE12F, STIP1, PTAR1, MMACHC, SETDB1, MTA2, AGPS, RPL3, STEAP3, RPS4Y2, ARHGAP1, SUMO3, COX15, C9orf40, KIFAP3, PDHB, POLR3D, GTF2E2, CRIP2, HTATSF1, GSN, CCDC137, RCOR2, ABCC12, CSNK2A1, EPS15L1, ASXL2, PPP3CA, CLEC16A, EVL, SOD3, ARHGAP5, ECHDC3, TONSL, BMPR1B, TMBIM6, AASDHPPT, ATP5IF1, DUS2, POLR2E, EEF1A1, MBLAC2, TTC3, FAH, SBNO1, SHISA4, NEDD4L, URGCP, MT-ND1, PEG3, PPM1A, BTF3L4, KIF2C, FAF1, SNX16, RPL8, TMEM135, RCN1, CLSPN, KIAA1143, OPA1, MAVS, TYW3, LONP2, SLC25A18, SGK3, SRPK3, HYCC1, EXOSC9, MTCH2, TMA7, PCCA, DYSF, NCKIPSD, PHLDA2, ATXN2, TMEM41B, AR, BUD23, STAB1, EIF4A2, BCAR1, CRNKL1, TERF2, STK32C, CTNNBL1, GYS1, CSTF1, MST1R, ANKRD27, YTHDF2, GAGE13, SLC25A12, BCL7C, ZMIZ1, RPL15, EIF1AY, PLA2G6, STAT2, SSBP3, TRAF3IP3, KAT2A, NSMF, SPTY2D1, ZNF706, NSUN2, EFCAB7, USP33, BPNT2, HUS1B, KCTD3, NIPSNAP1, CADPS2, CKAP2, CDC123, SLAIN2, CDCA5, KEAP1, CD320, GPATCH11, SUPV3L1, SORT1, SMN1, DHODH, VPS4B, VPS35L, P4HA2, TXNRD2, CHM, ZBTB40, CYP51A1, DHFR, NUFIP2, UBFD1, TCP1, DCTN6, MRPL46, TOR3A, REDIC1, NUDT22, POMT2, DNASE2, DCTN5, CAMKK1, KRIT1, SQOR, HDLBP, RCBTB1, BLMH, ANKRD17, POLE, RPS3A, SLC25A1, PRXL2B, PCDHB7, PTPN6, PHKA1, MAP3K20, LARP7, HMMR, HINT2, RNF187, RPS6, NACC1, MEAF6, COX18, HNRNPUL2, ZNF593, TDRP, RPL27, HDC, GLA, MTFR1L, TIMM50, TGM1, SLC44A1, ABL1, WDR72, MYEF2, RPL36AL, COPG1, HAUS8, TMED1, EIF2S2, MASTL, CDK1, NCDN, TUBA8, EIF2AK2, SMPD4, COX5B, DHX34, KLK3, PRODH2, RBM4B, ARHGAP10, GNL3, MARCKS, NCK2, BNIP3, YAP1, BAIAP2, TTC1, CLK2, ACOT2, CCDC88C, PGRMC1, RPL35, BUB1B, EIF2A, SYNE3, PLP2, RPL7, SEC14L2, C9orf78, DVL3, ESRP1, HNRNPK, KHDC4, MTG1, SF3B4, FLNB, RPS4X, OSBPL10, EHD1, IDH1, EPN1, SMAD4, LRRIQ1, CFAP54, NRDC, C2CD3, ACTR1A, NUDCD3, PIK3AP1, ACADM, SLC29A3, PSAT1, ELF2, TTC5, SPAG17, SSR3, KLHL12, POLRMT, PRKCG, CAVIN2, USP13, GOT2, RASEF, ATG4B, GALNT6, GTF2I, CCDC152, BCOR, MYO1A, BAG5, DNAJA2, SLC7A11, PITPNB, DECR2, DIP2C, LTV1, MRPS33, SOX8, RPS7, PIGN, CTPS2, EIF4H, MAT1A, ZNF852, ESRRA, ARHGEF7, ZNF652, UAP1, SUGT1, ITGB4, SPECC1L, TPX2, PDK1, CNST, SAMD11, NDUFB10, FXR2, KARS1, SCAF11, SLITRK6, PPL, CCNB1, STK11, PDCD4, AGRN, ZBTB1, AIMP1, RPL34, KIF5B, RTCB, DHRS1, PLCB4, JARID2, CHML, SOD2, APOC3, PPFIA4, ACIN1, SLBP, EEF1G, RPL17, ESYT1, HAUS3, SNRPC, PC, RAB13, AFG3L2, PDS5A, DCBLD1, RP1L1, KIF4A, L3MBTL2, RPL24, RAE1, SDHAF4, RNF5, TRIP10, TBC1D20, SMG1, SLC7A5, MAP1LC3B, ATRAID, SLC1A4, ODR4, PIGS, ETNK1, SC5D, MLLT1, RPL31, NPLOC4, MRPS11, EIF1AX, PTK2, SDC1, TUBA1A, TUBA4A, ACP3, DGKD, PDHA1, HSPA2, RAB11FIP1, SGTB, METTL2B, RPL10A, RPL13A, ACOT9, ING2, SBF1, DNMT1, TTI1, ATP8A1, AFG2B, KPNA2, RPL6, PALS1, RSAD1, MARCKSL1, PPID, ATAD2B, GDAP1, RPL11, RBM27, IFRD2, TRUB2, TMEM132A, RBM4, MTR, DHRS7, POLG2, ECI1, KCTD10, ASF1B, CCT6A, PKD1, INIP, LAD1, SEZ6L2, TSR1, CKAP5, CLUH, HSPA4L, RNF220, MCU, RIOK1, CACYBP, FLOT2, MAP1B, AAR2, MAX, ZNF703, EIF4A1, SNX17, TMF1, LACTB2, SCPEP1, RC3H2, ARHGAP17, NUP54, GK, TBCE, SLC25A3, DSEL, RBBP5, VGLL4, FOXP4, SLC2A11, LMNA, C5orf22, MCRIP2, HSPH1, TIMM44, RPS26, SRSF3, ALKBH1, GHITM, CNN2, DOCK7, EEF1A2, REEP3, KIF15, ABCB7, SCN8A, TRIT1, DNAAF2, PAPOLA, TXLNG, ITPR1, HMGCS1, ARAP1, NOB1, RUVBL1, NAA38, CFAP298, TNRC6B, CTTNBP2NL, ACADVL, RUVBL2, PLAAT1, RSRC2, ME2, VPS29, SLC38A2, CLNS1A, SNRPB, CEBPB, CCT5, CKS2, PRKCB, PEX7, ATF7IP, ARHGEF2, RABEPK, OGFR, ZZZ3, CISD1, BPHL, ERMP1, SUMF2, CDK7, UAP1L1, CGN, SUCLG2, CAMK2B, FOXRED1, PRDX2, POLR1F, NRAS, CDC45, NEBL, RBMX2, LAMC1, HBA1, DNAJC9, STK25, BIRC6, JPT1, APEX2, TBC1D10A, MAT2A, GPKOW, ZFYVE9, RFC2, RRM1, TRIM5, CENPF, CHTF18, TELO2, SNAP47, CPAMD8, CBX2, PPM1F, MDH2, RPL18, NCAPG2, TXLNA, POLR3C, FNBP1L, SLC30A9, NOA1, SCD, TPD52, NDUFB8, UVSSA, EXOC8, SPDL1, ARHGAP12, CDC7, MBOAT2, STKLD1, CTAGE6, RPS15, ZCRB1, RMND1, PRC1, ECHS1, PLA2G4F, DCAF11, FKTN, GIGYF2, EMILIN2, ALDH1A2, TCAF1, CLPX, OGDH, GEMIN5, PKLR, ECT2, ZDHHC13, NRXN3, MRPS31, GPX8, PSD3, SMTN, FMN2, PTPN2, DECR1, UBAP2L, DNAJA1, ZBED1, KIN, MARK1, BHLHA15, ABCE1, NSUN5, SMAP1, RPLP0, PRIM2, SH3KBP1, SRP19, MCM4, ADAM9, FAM216A, TIPIN, ARHGAP21, IRF2BP1, UMPS, TMEM106C, BICDL2, C1orf94, FAT2, PRX, SUZ12, AAK1, MIA2, ALDH3A2, CTH, UHRF2, TIPRL, RPS9, MOSPD2, NUCKS1, GUK1, SCYL2, ADRM1, NUDC, ACTN4, SYN2, AMD1, KCNN1, CEBPG, GPT2, RPS6KA2, DDX49, HSDL2, ZFHX4, MINK1, CACNA1B, RNF20, NCAM2, NUP155, SS18, STX4, NAA25, MKI67, NIT2, DHCR24, RAB10, RPL18A, MIMS2, MAFB, TRIM24, MID1IP1, DHX29, SLC29A2, MLH1, MCCC1, ZNF263, KLK2, FAR1, RPL21, CCDC178, SMG5, PDCL, NUP210, STAP2, DDX28, EEF2, KPNA1, NIBAN2, SLC35A1, ALG13, GSE1, CAPN5, CLDND1, NADK2, NLRP7, EIF5B, PPFIBP1, MTMR1, ANXA4, CDKN1B, G3BP2, SACK1H, JMJD6, STOML2, C1orf21, HNRNPL, ARRDC1, HMG20B, LMNB1, NCAPD3, GMNN, FZD6, EPO, POLA2, EHMT2, PUM1, FAU, C1orf116, EIF4A3, SPC25, TSR3, KIF22, PAF1, DNAJA3, POLD2, HMGCL, RAC3, NUP58, ATAD2, CAMKK2, STXBP4, DDX5, RPSA, TSPYL1, STRN3, HSPA6, SKIC2, GAGE2B, ALAS1, EHD4, CUL7, ALDH2, MSI2, SQLE, POM121C, TIMELESS, C6orf89, GRPEL2, TUBA1C, B4GALNT3, RPL10, TRABD, PKD1L2, PLCG1, CBFB, ENPP1, GLB1, HNRNPA1, H3C1, KLHL9, ADAMTS1, MECR, SH2D4A, DDX6, MIDEAS, CNPY2, ROR1, MPEG1, GOLM1, RIMS1, MAN2B2, HSP90AA1, MUC19, RICTOR, IFRD1, ACAD9, TBC1D1, CDC73, SESN2, DGKH, NACA, ANXA11, ABCD1, UBE2T, RPL7A, NDUFA8, EIF4E2, GALNT10, AK4, FOXN3, MCL1, LSM14B, FASTKD5, CD2AP, GIPC1, EIF3A, SYTL2, DCXR, FMNL3, RPL35A, FBXO2, KNSTRN, ATP6V1A, LLGL1, SERBP1, HADHB, CTU2, ATPAF2, DCAF12, ZNF598, PRKAR1A, SLC9A7, PABPN1, ACOT13, RAB3GAP1, SPAG6, PDE12, NHERF2, OGT, TBCC, ASCC1, REV3L, AGFG2, GTPBP6, SOS1, SRP68, SMIM26, NDRG1, FKBP4, AFTPH, TRAPPC4, HAUS7, UBAP2, TFPI, MGST3, CHKA, C4BPA, SUMO1, AKR7A2, STK3, FBXO21, PKMYT1, CIMAP1B, EIF4G1, PLEKHA6, LRRCC1, SNX12, OSR2, POLR2G, POLA1, NLRP2, HPGD, SLC2A1, DNM1L, BSN, CIT, EFCAB6, TTC14, SCN1A, TAF12, STAM, DDB2, KMT2E, SNX3, HLA-B, GATD1, SLC5A6, ATXN2L, TRAFD1, BCCIP, GPR158, NSMCE1, KCNN2, NOL8, SIN3B, HECTD1, GOSR1, MTHFD1L, RPS16, RPS12, HLA-A, SPOUT1, NDUFB9, HRAS, UTP11, RPS2, NDUFS5, TRAIP, ABCF2, RNMT, ALOX15B, FXN, CDCA2, SYF2, USP19, RNF17, SUPT4H1, KBTBD6, WDR73, AP3M2, FOXRED2, SPON2, EEF1B2, KLHL36, NUCB2, ALKBH3, P3H4, ZNF574, MARK2, TMEM87A, PRRC1, PRUNE2, RALYL, TRIM16, CCNL2, RPS27, HMX3, RSRC1, VPS4A, TAP2, UBE2S, CDCA8, EHF, MVD, NDUFA6, RYBP, PLK1, HBS1L, HMGN5, SYNRG, ENDOG, ENTPD5, CDK4, PDK2, HGD, RPL14, ABHD3, ALDH1L2, PSPC1, RAD50, ENTR1, RAC1, FLVCR1, DPP3, TET3, PYCR2, CTAGE9, RPUSD4, DGCR8, XRN2, SND1, PABPC1, PURB, HSPA4, PSIP1, BDH1, SMC4, IRF6, HIGD1A, NECAP1, EIF3G, CCT3, IDH2, POLR2B, ZGRF1, PBXIP1, CYP1A1, PPIL2, RAPH1, PA2G4, TINF2, PELO, ABCA4, TJP1, PRRC2C, RAB11FIP2, MORF4L2, RPS15A, RPS25, SPATS2, MAEA, AKAP13, TMED2, BCL7A, CPT2, EIF2B1, OAT, NSFL1C

Column: media-6.xlsx-Sheet1-gene_1
Caption: 11 other proteins also significantly lower in levels among >5000 proteins quantified (Figure 5f; **Table S5**)
Genes (30): FOXN3, KLHL36, ENDOG, HELLS, KLK3, MAFB, AR, CDC20, SLBP, TK1, AMD1, UHRF1, ARHGAP44, METAP2, KLK2, PHLDA2, CBX2, APEX2, CD320, RRM2, UBE2T, MMACHC, EFCAB6, BICRA, G2E3, ARHGAP17, FAM111B, CRY2, TRABD, PLK1
